Gene lists read by software from the paper's tables and supplementary files (Rummagene). Names were converted to human gene symbols, whatever the organism studied; row order is not kept.

Genes (10): AQP3 CCR10 EOMES ID2 IL15 KLRC1 RARA SELL STAT4 THEMIS
Column: 41467_2024_51500_MOESM1_ESM.pdf-3-Unnamed_7

Genes (6): CD40LG CD74 IFITM2 THEMIS2 TLR7 VIM
Column: 41467_2024_51500_MOESM1_ESM.pdf-15-Unnamed_1

Paper: PMC11349769
